Paper: PMC9665137
Gene lists read by software from the paper's tables and supplementary files (Rummagene). Names were converted to human gene symbols, whatever the organism studied; row order is not kept.

Column: KEPI_17_2091815.nxml--Nearest_Transcript
Caption: number of candidate ICRs to 1,488 while still detecting 19 of 25 known ICRs (**Table 1**)  Candidate ICRs+ with gametic origin of methylationMTND1P23|MTND2P28MTCO1P12|MIR12136|MTCO2P12MTCO2P12|MTATP8P1|MTATP6P1|MTCO3P12TTLL10PLCH2TTC34TNFRSF25CAMTA1RPL7AP18CASZ1EPHA2ZBTB40LINC02800ZBTB8BC1orf216FTLP18LINC01343PPIELFOXO6TRABD2BSLC1A7DIRAS3HFM1PDZK1P1|LINC02804NTRK1|INSRRDCAF6|GCSHP5NFASCPLXNA2ACBD3RN7SL668PGPR137BKIF26BBABAM2SRD5A2LINC01833FSHRACYP2MRPS5LINC01101PSMD14|MXRA7P1FAPMAP3K20HMGN1P6HMGN1P6|RN7SKP260RN7SKP260WNT10ASPP2ACKR3LINC01237CHL1LINC01267CMC1GADL1ZKSCAN7|MPRIPP1CACNA2D2GXYLT2|FTH1P23RPL21P71MINDY4BKCNAB1EPHB3RNF212CFAP99LINC02171ADRA2CMSX1JAKMIP1GPR78KLBLINC00682MTND3P22SCD5HERC3|NAP1L5TRPC3RNA5SP169RBM46MORF4DUX4L3AHRRCEP72DHFR|MTRNR2L2OR7H2PBCLAF1P1PCBD2|MTND4P12TGFBIPCDHA1-6PCDHGA1-3EBF1TLX3NEURL1BUNC5AADAMTS2FAM50BH4C11RPSAP2HCG20KIF6MDFIPLAGL1|HYMAIBTF3P10IGF2R|AIRNTTLL2LINC02538SMOC2WDR27FOXL3ELFN1CARD11ZNF890PRPS2P32SSBP3P1GLI3ADCY1TNS3GRB10MTCO3P41MTCO2P25DTX2PEG10MEST|MESTIT1ACTR3CACTR3BDPP6HTR5ABLACEVIPR2DLGAP2CSMD1CLDN23HREGR3CHRNA2ZNF703ERLIN2CHD7CDH17LINC02844ODF1TRAPPC9|PEG13TRAPPC9MROH5RHPN1FAM83HCDKN2BC9orf131DCAF10TCEA1P3PTGER4P1CDK2AP2P2SLC28A3SPATA31C1CKS2FANCCEIF4BP3RPL35AP22CERCAMHMCN2COL5A1PAEPP1HSPC324|EGFL7GRIN1EXD3LARP4BASB13CACNB2KIAA1217PTCHD3ZNF101P1UNC5BLINC00595PLAC9CRTAC1PAX2GSTO2INPP5FDOCK1PTPRELINC02646ADGRA1MIR202HGSPRNP1DUX4L29PKP3ANO9MRPL23|H19MRPL23KCNQ1|KCNQ1OT1NLRP14|RBMXL2SPON1ALX4ASRGL1LINC02744OPCMLOVOS2KCNH3KRT83RAB5B|SUOXLINC02397VPS29RFLNASCARB1MUC8LRCOL1GJA3LINC01046RB1|PPP1R26P1LINC00434PWWP2AP1LINC00567TEX29GRK1NPAS3BRMS1LVSX2PAPOLADLK1MIR2392MEG3KIF26AGPR132IGHMAGEL2NDNSNHG14|SNRPN|SNURFDNAJC17|C15orf62LINC02206SALRNA3LINC01197IGF1RLINC02244HBZP1GNG13PRR25SSTR5ZNF597RBFOX1PDXDC1ENPP7P13C2orf69P5LINC01566MYLK3CNGB1RTN4RL1COTL1P1KCNJ18ASIC2CSF3ABCC3ZACNCYGB|PRCDRBFOX3CARD14LDLRAD4CELF4MIR4527HGCTDP1ADNP2THEGONECUT3TLE2TUBB4AEVI5LOLFM2COL5A3PALM3CYP4F24PCYP4F11TMEM161ABNIP3P12PLEKHF1CEBPATEX101EMC10ZNF331ZNF667ZIM2|PEG3|MIMT1ANGPT4RNA5SP478DUX4L33LINC00028HM13|MCTS2PBLCAP|NNATL3MBTL1GNASZNF831RPL7P3BHLHE23KCNQ2MAP3K7CLUMODL1MTCO1P3DGCR5TBX1SMTNCACNA1IFAM83FSNU13RRP7ASERHL2ATXN10MIR3201DHRSXARSLARHGAP6UBE2E4PNHSFTLP16BCORELK1B3GNT2P1GPC4DNASE1L1
Genes (204): ABCC3, ACBD3, ACKR3, ACTR3B, ACTR3C, ACYP2, ADAMTS2, ADCY1, ADGRA1, ADNP2, ADRA2C, AHRR, ALX4, ANGPT4, ANO9, ARHGAP6, ARSL, ASB13, ASIC2, ASRGL1, ATXN10, BABAM2, BCOR, BHLHE23, BRMS1L, C1orf216, CACNA1I, CACNA2D2, CACNB2, CAMTA1, CARD11, CARD14, CASZ1, CDH17, CDKN2B, CEBPA, CELF4, CEP72, CERCAM, CFAP99, CHD7, CHL1, CHRNA2, CKS2, CLDN23, CMC1, CNGB1, COL5A1, COL5A3, CRTAC1, CSF3, CSMD1, CTDP1, CYP4F11, DCAF10, DHRSX, DIRAS3, DLGAP2, DLK1, DNASE1L1, DOCK1, DPP6, DTX2, EBF1, EGR3, ELFN1, ELK1, EMC10, EPHA2, EPHB3, ERLIN2, EVI5L, EXD3, FAM50B, FANCC, FAP, FOXL3, FOXO6, FSHR, GADL1, GJA3, GLI3, GNAS, GNG13, GPC4, GPR132, GPR137B, GPR78, GRB10, GRIN1, GRK1, GSTO2, H4C11, HFM1, HMCN2, HR, HTR5A, IGF1R, IGH, INPP5F, JAKMIP1, KCNAB1, KCNH3, KCNJ18, KCNQ2, KIAA1217, KIF26A, KIF26B, KIF6, KLB, KRT83, L3MBTL1, LARP4B, LDLRAD4, LRCOL1, MAGEL2, MAP3K20, MAP3K7CL, MDFI, MINDY4B, MROH5, MRPL23, MRPS5, MSX1, MUC8, MYLK3, NDN, NEURL1B, NFASC, NHS, NPAS3, ODF1, OLFM2, ONECUT3, OPCML, PALM3, PAPOLA, PAX2, PDXDC1, PEG10, PKP3, PLAC9, PLCH2, PLEKHF1, PLXNA2, PTCHD3, PTPRE, RBFOX1, RBFOX3, RBM46, RFLNA, RHPN1, RNF212, RRP7A, RTN4RL1, SACK1F, SACK1H, SCARB1, SCD5, SERHL2, SLC1A7, SLC28A3, SMOC2, SMTN, SNU13, SPATA31C1, SPATA31G1, SPMAP2, SPON1, SPP2, SRD5A2, SSTR5, TBX1, TEX101, TEX29, TGFBI, TLE2, TLX3, TMEM161A, TNFRSF25, TNS3, TRABD2B, TRAPPC9, TRPC3, TTC34, TTLL10, TTLL2, TUBB4A, UMODL1, UNC5A, UNC5B, VIPR2, VPS29, VSX2, WDR27, WNT10A, ZACN, ZBTB40, ZBTB8B, ZNF331, ZNF597, ZNF667, ZNF703, ZNF831
